Paper: PMC11408438 (part 2 of 2)
Gene lists read by software from the paper's tables and supplementary files (Rummagene). Names were converted to human gene symbols, whatever the organism studied; row order is not kept.

Column: 12672_2024_1331_MOESM1_ESM.xlsx-Table_S5-Supplementary_Table_5_The_heterogeneity_analysis_of_plasma_proteins_on_prostate_cancer_PRACTICAL; 12672_2024_1331_MOESM1_ESM.xlsx-Table_S6-Supplementary_Table_6_The_pleiotropy_analysis_of_plasma_proteins_on_prostate_cancer_PRACTICAL
Genes (1055): PDE4A CREB3L4 NCR1 TIMP4 PLEKHA1 LEFTY2 HAGH WFIKKN1 CA6 PRSS27 LILRB2 SH3BGRL3 DHX58 IL1R2 APCS IL18R1 CFD PMVK FHIT FAM171B CRYZ KLRB1 SEMA3C GUK1 CDH5 NPTX1 BOLA1 BDNF IFNGR1 LHB ELANE PRKCA EPHA1 BIN1 ESAM FSTL4 NCAN CXCL1 PPIC COL10A1 NOG C1QTNF3 RSPO3 GRN TNFSF8 CFHR2 LILRB3 IL27RA DCTD CNRIP1 AOC2 CRIPTO ICAM1 KYNU PIP SMPDL3A SMAP1 MGP MAPK3 PKLR CR2 COLGALT1 PTN PDGFRL CRISP2 SERPINE1 DCXR CRTAM TAPBPL NFASC HTATIP2 PNLIP CA3 RETN CFHR4 AMY2B MAPK9 VWA1 EGF PTK7 HAVCR1 FAP MX1 LCP1 CBR1 EPHB1 C4BPA ANXA7 GAS6 EPB41 PSG9 UNC5D SCUBE1 ANGPTL1 SCG3 THBS4 EGFR CLEC11A SLIT2 CAPG FAIM KRT1 VNN2 APOH SECTM1 CCL17 TAPBP ESD MMP10 SFTPB DKK1 TEK ADGRE2 TRDMT1 VOPP1 COCH OBP2B CPNE1 LIFR IL16 CD72 PSME2 UST PCYOX1 CST5 ST6GALNAC6 CTSD AKR1C4 TIMP3 HPGDS REG1B GXYLT1 NRP1 CNTN5 MTHFD2 LGALS3BP SLITRK3 RARRES2 PNLIPRP2 PNLIPRP1 PRSS2 PEBP1 CTSF CA10 MATN4 ITIH2 UGDH SVEP1 OLFM1 CNTN4 CTSO UBLCP1 MATN2 AFM MXRA7 IGSF3 APMAP PRDX1 SIGLEC14 SLAMF7 SPOCK2 FCN2 TPSAB1 CTSB PLXND1 PTPRJ GSTM4 CTSV PILRA ECH1 GNLY PRSS22 DNAJB4 DEFB104A CCL15 PXDN CCL8 CXCL6 FCGR3A TALDO1 SHH IL11RA HRG SH3GLB2 RARRES1 ASPH B3GAT3 SMOC1 CRISPLD2 LRP10 LSAMP SERPING1 CR1 ADH7 TNC ECI2 PLA2G7 MMP12 COL18A1 TREML2 ALKBH3 KLKB1 FCGR2B PDE5A ACVRL1 OPCML ANXA11 CXCL10 ADIPOQ ADAMTS13 SPINT1 KREMEN1 LYZ MAN1A2 CHST11 THBS2 AKR1C3 IL1R1 ANGPT2 UNC5B LUM DNAJC10 ACP5 ADAMTSL2 PDGFRB ITIH4 GUCA2B CST3 TNFSF13B TNFRSF11B NCF1 PHPT1 STAT6 PRSS57 HBZ DUSP28 CTSH ATRN REN COLEC12 ISLR2 HEXB WFIKKN2 COL6A1 CHMP2B SHMT1 CCL5 NQO2 SMOC2 PARK7 APLP2 CRTAC1 FAM20A GPC5 KIRREL2 CTSZ SEMA6B SMPD1 ENPP7 RNASE3 IGDCC4 IGFBP1 SERPINA4 ENTPD5 QPCT C1R ACP6 MTHFS SIGLEC1 FAM177A1 TCN2 GSTA1 ERAP2 FGFR3 NOTUM IL17RA GDF15 TESC LILRB5 CXCL12 PRTN3 GZMA GNRH2 METTL24 TAC1 B4GALT6 SDF2 MTHFSD PNP ACOT13 FCER2 ICAM5 ANXA5 HP GSR NPW ADH5 CD59 PSG4 ACP1 CFHR1 APOF SERPINA11 EPHB4 GSTM1 FUT5 FCRLB PLXNB2 FABP2 ISOC1 COL9A1 CRABP2 GSTZ1 FETUB LANCL1 TIMP2 RET SEZ6L SFTPD CSF1R STAMBP ALCAM TIE1 CCL7 FAM20B NQO1 BDH2 PGP ALDH6A1 CD209 ART4 PCDH9 PCBD1 IVD C1RL SIGLEC6 MFAP4 ARFIP1 MPO SULT2A1 S100A4 NT5DC3 HEBP1 DEFB4A AIF1L IFNLR1 SCGB3A1 ADAM23 AOC1 CBR3 LRP4 UBASH3B TPSB2 LRPAP1 FAM3D CAPN2 YWHAB ACAA1 CRELD1 INPP5B HAVCR2 PGLYRP2 F13B DEFB1 PLAT SWAP70 ST3GAL6 LRIG3 POLM LDHB CD55 C1QC NMRAL1 ITPA HGD PREP PKP2 B4GALT7 SIRPB1 PLOD3 VTN DPP7 DECR1 ADAM22 TMEM132C CROT CPB2 H6PD RSPO4 MDGA1 NUDT12 CPM IHH NAGLU PLA2R1 NAGK A1BG FAM151A TGFBI GNPTG GMPR2 MYOM2 GKN2 GLO1 TWSG1 ATXN3 HK2 PEAR1 REG3G CLEC1B IGLON5 MANEA PSG5 PSMB4 MAGI2 TMEM190 PSG3 ACAN GOLM1 FAHD1 GALNT16 RNPEP SERPINB13 KLK10 LRP11 SPINT2 TFF2 EBI3 LY9 FOLR2 SERPINA10 ITLN1 CTSE C6 SNX8 CCL23 LRRC4C COL1A1 LRP12 RNASE4 LTF BTN3A3 APRT PLXNC1 NCAM2 POMGNT2 FKBP7 CLSTN2 HNRNPAB PDGFA SEMA5A CTSS PPA1 F2 SPOCK3 CD5L RNASET2 NTNG1 CA8 NETO1 CLEC12A LILRA4 IGFBP7 SCARF1 PSMB1 ARG1 ANTXR2 TXNDC5 ALDOB AKR1A1 PLEKHA7 EPHA5 IL15RA DPT TNFRSF1B NPL LAMC2 CLPS MDK CD177 FBLN5 KIAA1549L OLFM2 GLCE PROK2 PTPRU IGLL1 CPN2 NEGR1 GAA SAA1 ENPEP CSF2RB CHST12 CST2 GBP1 COL11A2 IL1RAP TIRAP SIGLEC7 PAM MET CCL3 C1QTNF5 KRT20 MSMB EFNB2 GZMM TGM3 MTHFD1 NRXN3 SRA1 STARD5 TAGLN SEMA3E BCHE MUC16 EGLN1 CYTL1 TXNDC15 LILRA6 CD300C GP6 BTD TCL1A CST4 APOC3 PDCD5 THG1L BPHL RMDN1 GLIPR2 CXCL16 MATN3 GCA SFRP4 PLEK MMP1 SAR1A CHGA FGL1 SEMA6A RNASE1 S100A12 CCDC126 PRG3 MPST DECR2 KIR2DL4 SERPINA1 PCSK7 SEMA4D MYOC LY75 CNDP1 COL2A1 ACE F10 FCRL4 FGF2 MRC2 CTRB2 C1QL1 KIR2DL3 ALDOC CD14 SPINK5 INHBB IGFBP3 MGAT4B HS6ST1 PLOD2 TRIM3 PPIL1 ENPP5 ANXA4 KLK13 KDR VIM PENK CPB1 PDCD1LG2 SEMA4C GPX7 CD274 PDGFRA EFEMP1 CRADD FCGR2A FBP1 THBS3 TLR3 PGLS MCF2L SCARA5 CHST15 CBLN4 ASIP TPP1 AKR1B1 FLRT2 CD300A LRIG1 APOL1 DPEP2 PLAUR INHBC ASAH2 LGALS2 LGALS3 SLITRK5 ENGASE C5 BTC POMC HHIP AGT CPQ KLB FLRT3 GPC1 KLK7 PCSK1 REG1A IGF2R CNTN1 CYB5R2 LINGO1 CD48 C1S B4GALT1 SPHK1 CRP SERPINF1 CCDC134 AMY1A LAG3 SNPH HSPB1 TNFSF12 IL33R POFUT3 PF4 CTRB1 AKR7A3 SPINT3 GMPR CAT FBLN1 LYVE1 DSC2 TPST2 POSTN CCL22 ASPN APOE FKBP1B LMAN2L CHIT1 CHKB CNTNAP2 NMB NELL1 POR IL1RN CHI3L1 LAP3 FLT4 SIRPA ADAMTSL1 MMP8 TBCE BPIFB1 PI3 CDH17 FMOD SERPINA12 CA1 GGH POGLUT1 AMY2A PRCP GCLM SERPINH1 VWA2 SERPINA3 PYGL CLMP DDT ANXA2 MRC1 ROBO1 MST1 SAT2 NRP2 POFUT1 EDAR KLK14 IGFBP2 PTGFRN SELL CFH RAB31 APOC1 HAPLN1 GM2A MAN2B2 TSTD1 TGFBR3 FCN3 FGR NUDT2 SDSL TNXB TXNL4B REG3A EVL CD7 WFDC1 HIBCH TNFAIP8 B3GNT8 VWC2 TNFAIP6 NDRG3 LILRB1 ZFAND1 GSN CPXM1 ARSB MIA OXT FCN1 UROS S100A16 FCRL3 SRGN CD33 ITIH5 LBP CST1 APOA1 DPEP1 CLIC5 B3GNT2 GLRX2 MMP2 CEL CFHR5 FAH CCL18 NDST1 CHL1 BLVRB GPCPD1 PROC C8G TP53I3 RTP4 CP OGN LILRA2 ARHGEF25 HSP90B1 ENO3 SIGLEC9 ATP1B2 GAS1 AGRP CPA4 PLG ST3GAL1 MMP7 IL6R IL22RA2 SOD3 FUT8 APOA5 TMEM132D CCL16 FJX1 MLN EGFLAM CLEC3B PLTP LIPN MMP19 TMEM132A CST7 ADH6 NLGN1 TREM1 BOC LCT GSTP1 SPON2 FRZB LECT2 DAPK2 ARF4 PDXK FAM3B SEMA3G EPHA4 FAM171A1 SERPINF2 PTHLH AHSG LRRC15 SHANK3 ACADSB SPINK4 GP1BA EPHB6 SPP1 SAA2 VIT ERAP1 HSPG2 CST6 KLK8 NME4 NPNT ANGPTL3 ITIH1 FSTL3 CNTN2 PGM2 DLK1 GNMT HSD17B14 ECM1 CRHBP MFGE8 S100A7 MDGA2 IDUA ACAT2 CCL11 CD58 GREM1 RNASE6 CHST9 APOBEC3G COLEC11 C9 LEAP2 NUCB1 UGT1A6 ENPP2 PLXNA1 SCGN STAMBPL1 OLFML3 LGMN GSTT2B DTYMK KRT5 CBLN1 ASGR1 NID2 NCAM1 PDIA5 BPI PMEL ITIH3 FGFBP3 MANSC4 SDF2L1 MANBA NAAA IFNAR1 GFRA2 EPHA2 BCAM HGFAC RBM17 LRP8 PTGR1 SULT1A3 PRSS3 UGT1A1 HMOX1 ABO CD36 ACY1 NTRK3 ART3 NPPB NPTXR DNAJB11 PPIH EPHB2 DSG2 ROBO2 KL PRSS8 UROD NUDT9 COL6A2 TCN1 SAA4 BRSK2 IGFALS FTCD SIGLEC5 FCRL1 PSAP MSR1 CLSTN1 SERPINA9 ALAD RGMB EIF1AD MAN1C1 IL6ST CHRDL2 UCMA NTF3 B4GALT2 PLCG2 REG4 FAS PCOLCE2 SERPINE2 ADGRF5 ASRGL1 PCSK9 SERPINB4 PLA2G2A ACYP2 IL36R DNER PARVA KNG1 PSAT1 USP15 IL5RA TREM2 SHBG ADAMTS5 CNTFR ISG15 MMAB NAGPA CXCL11 RTN4R PLA2G12B SELP IL17RD PZP CCL14 RECQL DCLK1 F7 QPCTL AGRN GSTO1 THSD1 AMIGO2 SLITRK6 MBL2 SPINK6 UNC5C EMILIN3 QSOX2 ELMO1 NT5C CD109 SIGLEC12 CDNF XXYLT1 DBI TFF3 MPPED2 KLK11 SFRP1 CDCP1 GLTPD2 CREG1 PGLYRP1 GZMK HDHD2 TREML1 LILRA5 PSAPL1 A4GALT FUT3 GHR COL15A1 NTM FOLR3 CEACAM8 TPST1 BCAN IGFLR1 LPO APOL3 S100A6 NT5E SPINK2 PGM1 SPATA20 ROR1 TMEM132B OAF PMM2 TFF1 LEPR PDCD6 MANSC1 BST1 GSTM3 TIMD4 NHEJ1 PPID QDPR ANG FGFR1 ROR2 GUSB NID1 CDON NTN4 F11 C7 IDH1 CALCB CD46 VEGFA SORD PDGFD SPON1 CCL21 HTN3 PLAU SPARCL1 CCL25 DKK3 COMP ENG FKBP4 CACNA2D3 DNAJC17 ESM1 MFAP2 AP1G2 GPNMB GRAMD1C AMBP RGMA HABP4 COL6A3 CFI IL12B

Column: 12672_2024_1331_MOESM1_ESM.xlsx-Table_S7-Supplementary_Table_7_The_heterogeneity_analysis_of_plasma_proteins_on_prostate_cancer_UK_Biobank; 12672_2024_1331_MOESM1_ESM.xlsx-Table_S8-Supplementary_Table_8_The_pleiotropy_analysis_of_plasma_proteins_on_prostate_cancer_UK_Biobank
Genes (1052): SPINK4 PGLYRP2 CCDC134 SH3BGRL3 DDT C1RL CFHR5 SEMA5A BCHE F7 FAM171A1 RET RETN LTF MAN1A2 SCUBE3 FCRL4 CACNA2D3 MAGI2 ATP1B2 CCL25 IDUA KLK14 IL1R1 GHR CPQ LILRA6 ADH5 EFNB2 PDCD6 SULT1A3 SOD3 LINGO1 UNC5B HSPB1 PREP CSF1R SPINK6 C1QL1 SAT2 SFTPB SELP ESD PCOLCE2 PPID IGDCC4 CCL3 HSP90B1 FABP2 PCYOX1 ANGPT2 MTHFSD GP6 KNG1 PF4V1 C7 TNFSF8 SPINK5 RBM17 ACYP2 H6PD CD274 GSTM3 TESC PLTP GCLM S100A4 CCDC126 GLTPD2 CTSF RTN4R LRP11 FKBP1B ATRN ROBO1 BRSK2 THBS3 LILRA4 AKR1C3 CLEC3B MPPED2 PRSS3 SEMA6A GFRA2 IL1RN TWSG1 AKR7A3 TSTD1 RTP4 SHBG GLO1 SNX8 BDH2 CP HIBCH TGFBR3 RARRES1 CA8 MMP2 BPHL OBP2B GLRX2 APOH PGM1 COL1A1 FAM177A1 DECR1 COLGALT1 SERPINA4 AKR1A1 VWC2 SPINK2 NT5C POR MBL2 ISOC1 TGFBI COL6A2 ANXA2 ALAD DCLK1 ST3GAL1 LDHB HBZ FAS GSTM4 TNFRSF1B ERAP2 IL12B VOPP1 APRT PDGFRL HAGH PROK2 LY75 RSPO4 CLMP CD55 CCL15 TPP1 TCL1A NELL1 NAGPA DEFB4A ADAMTSL1 ARSB NID2 NPTX1 S100A12 SIGLEC9 TIMP3 IL36R SERPINA11 TIE1 KDR FUT8 ENGASE LUM TXNL4B ECM1 SCG3 SPOCK2 LGALS3BP GNPTG CFH ENPP7 NCF1 CD177 CHI3L1 BCAN BOLA1 SDF2 ACADSB PLXNA1 SAA4 COL18A1 PMEL EPHA2 CHST9 SH3GLB2 PDCD5 FCRL3 PLXNC1 FCRL1 ACE TIRAP CNTN1 SIGLEC5 SPON1 PTGR1 PHPT1 LILRB2 ESAM LRP4 TIMP2 SPINT2 PLEKHA1 GAS6 TIMP4 FGFR3 PDCD1LG2 GM2A C5 DHX58 PI3 FUT5 ARFIP1 DNAJB11 FETUB S100A7 SERPINE1 RNASE3 MDGA1 ANXA5 CRTAM CCL18 ALKBH3 HAPLN1 NTNG1 CD300A PDIA5 MST1 COLEC12 C4BPA REG3A ERAP1 ADAMTS5 KIRREL2 TMEM132C PLXNB2 PTPRU CFHR4 CNRIP1 MFAP2 TIMD4 S100A6 CHST11 NME4 MMP19 REG3G PRSS57 KLRB1 CHIT1 PYGL FLRT2 B3GAT3 C1S CLIC5 CXCL11 LEAP2 MMP10 ITIH2 CPNE1 AP1G2 HP BCAM FTCD PRKCA EPHB2 PENK FAH APCS HMOX1 GZMM EGFR DEFB104A UGT1A1 COL9A1 B4GALT2 PTN ENPEP STAMBP NTN4 GRN APOA5 NAGK SIRPB1 TFF3 MRC1 SEMA6B MAN1C1 CALCB CD58 CXCL12 TXNDC15 SPOCK3 REG1A SPARCL1 DNAJC17 PNLIPRP1 SDF2L1 MDK OGN QPCT PCSK7 TMEM132D GP1BA RAB31 EVL TCN1 KREMEN1 CCL17 COL11A2 SIGLEC14 QDPR VIM DCXR PARK7 ALDOC POLM PSAP FCGR2B CST6 ST3GAL6 ELMO1 DUSP28 GSTT2B EBI3 METTL24 EFEMP1 ACP5 TNFSF13B SCGN B4GALT6 CCL14 GMPR FBP1 THBS4 KLK13 KLK7 KLK10 ACP6 GNLY MFAP4 GNMT ANXA7 CST2 UROD UGT1A6 KIAA1549L COCH LY9 SMPD1 EIF1AD CTSS FAM151A HTN3 KIR2DL3 ROBO2 IL27RA TREML2 IGSF3 MFGE8 GSTM1 MAPK9 OLFML3 RNASE4 GAS1 THG1L SERPINA1 CNTN5 TAGLN REG4 NUCB1 IL1R2 ROR2 CRADD NETO1 PPIL1 ASAH2 LILRB3 SAA1 IL17RD ASIP TALDO1 FKBP4 MMP12 HABP4 GSTO1 CBLN1 DKK3 AMY2B CTRB1 IGF2R HHIP TP53I3 ASGR1 MANEA UGDH GKN2 FGFBP3 DSG2 APOL1 FGL1 KYNU AGRN FCER2 C1QTNF3 CST4 CPB2 SERPINA9 CHKB ABO LAMC2 GREM1 UBLCP1 ART3 KIR2DL4 COL2A1 LILRB1 CFHR1 DLK1 SHH LYZ HAVCR2 SLITRK3 ITIH1 GPC5 SPON2 ARL3 ANGPTL1 MMP7 CBR3 PSME2 FGFR1 BDNF CLEC11A PSG4 CBLN4 NTRK3 XXYLT1 MET VTN APOC1 PTHLH QPCTL PZP ADAM23 SIGLEC12 UCMA EPHB1 GDF15 PNP GLCE MGP COL6A1 SIGLEC6 FAM20B FGR AGT KRT5 CD36 LECT2 SPINT3 ELANE TREM1 CD33 VNN2 OPCML POFUT3 GUK1 HTATIP2 CSF2RB IL17RA HGFAC FCGR2A GRAMD1C CRIPTO F11 LCT PPA1 ASPN PLA2R1 PDK1 A4GALT NUDT2 FOLR3 SHANK3 ADH7 ST6GALNAC6 SLITRK6 CXCL6 LILRB5 C8G SFTPD CLSTN2 CST3 CD48 C6 CYB5R2 PEAR1 OLFM2 TRDMT1 CNDP1 GMPR2 CDNF USP15 MMP8 IL11RA MDGA2 NEGR1 AKR1B1 SDSL GSTA1 PILRA STARD5 MSMB CCL8 PNLIPRP2 BTN3A3 PDGFRA ARG1 OLFM1 LGALS3 NAAA SORD FOLR2 AHSG PLEKHA7 ENTPD5 KRT1 GSTZ1 B3GNT8 REN ISLR2 SIRPA PLOD3 ITIH5 NRP2 C9 POFUT1 CFI VWA1 FCN3 KLKB1 PRCP IGFBP7 PTPRJ IL6R ACAN B3GNT2 ARF4 SIGLEC7 THBS2 PAM MXRA7 CRYZ B4GALT7 SIGLEC1 LMAN2L BIN1 MLN EPHA1 FLRT3 ENPP5 CRABP2 VEGFA HK2 MYOC NRXN3 CRHBP BOC PPIH GPX7 TNC CD72 ROR1 IL1RAP VWA2 EGLN1 PSMB1 FAM3B CRISPLD2 GALNT16 IGFLR1 FAHD1 ECH1 CEL SERPINB13 BLVRB SNPH FKBP7 EGFLAM TPSB2 ASRGL1 POMC FJX1 LEFTY2 PPP1R14A CCL7 CREG1 CHRDL2 DNER PSMB4 CROT TPST2 FGF2 SPP1 CA10 RGMA NAGLU APOA1 RMDN1 LGALS2 ARHGEF25 GXYLT1 MAPK3 PRSS22 CTSO CHL1 MX1 SCUBE1 CHGA SEMA3C IHH F2 CST7 FUT3 CTRB2 ISG15 CAPG CR2 PCSK9 CTSV FMOD ACAT2 TEK PEBP1 PRSS8 MGAT4B NT5E VIT TGM3 A1BG SEMA4D WFIKKN2 CD7 THSD1 STAT6 RNPEP TNFAIP8 NCAM1 NOTUM NTF3 MTHFS LRP8 C1R ALDH6A1 CFHR2 AMBP EGF ADAM22 PLOD2 NCR1 ANXA11 EDAR DECR2 TXNDC5 SERPINA3 TMEM132B TFF1 NPTXR TBCE PSG5 AMY2A ACOT13 PIP IGFALS MMP1 B4GALT1 PDGFA RNASE1 NDRG3 LSAMP PXDN CEACAM8 MANSC1 SERPINA10 PKLR CPA4 LRRC15 NUDT9 PCBD1 CST5 CCL21 SCARA5 APOL3 CA1 RNASE6 PKP2 YWHAB INHBB CCL5 OXT MATN2 ANTXR2 TRIM3 NLGN1 C1QTNF5 ADAMTSL2 ALCAM STAMBPL1 SMOC2 GNRH2 CCL22 NRP1 ADAMTS13 IGFBP3 NID1 LRIG1 CAPN2 SFRP4 CNTN4 SERPINA12 SLIT2 CCL23 MATN4 LYVE1 HRG RARRES2 UNC5D ART4 NQO1 ACAA1 LRRC4C PTGFRN NT5DC3 TLR3 SEZ6L FCGR3A TREML1 SWAP70 ADH6 LRP12 PLCG2 NOG CD59 CD300C FCN2 CPM ACP1 EPHA5 MIA GPC1 DBI LCP1 NHEJ1 DNAJB4 POSTN PCDH9 SERPINE2 AKR1C4 PTK7 SPINT1 F13B APOBEC3G GPNMB NPW CRTAC1 CNTNAP2 SLITRK5 CST1 CD46 IL16 ADGRE2 WFIKKN1 FAM3D ICAM1 ESM1 REG1B ENG SERPINF1 GZMK CLEC1B CNTN2 CPB1 DTYMK IL18R1 COMP EPHA4 ANG FBLN5 CHST12 LAG3 CTSB CRELD1 NFASC OAF SCGB3A1 DPEP2 GSR ITIH4 GLIPR2 NDST1 CXCL10 PCSK1 PRG3 TCN2 INPP5B POGLUT1 ITPA ALDOB RECQL GPCPD1 COL15A1 IGFBP2 FAM20A CBR1 TMEM190 ADIPOQ IL33R PGLYRP1 CTSE IL15RA GBP1 CAT DEFB1 TAC1 CYTL1 SLAMF7 MAN2B2 CLEC12A KL CD109 KRT20 CR1 CDCP1 COL10A1 IFNAR1 ENO3 NCAN CLSTN1 FCN1 FSTL4 NTN1 GAA LIFR PSG9 APMAP MTHFD1 ANXA4 SMOC1 TNFRSF11B EPHB6 MPST FHIT C1QC NQO2 MYOM2 LHB ITLN1 UST AFM EPB41 APOC3 GOLM1 CA6 PMM2 TFF2 SCARF1 IGLL1 GZMA RGMB CNTFR QSOX2 PDGFD ECI2 ADGRF5 TPSAB1 CREB3L4 ACVRL1 DPT SVEP1 BST1 INHBC EMILIN3 PRSS27 MCF2L KLK11 CXCL16 TNFAIP6 BTC MTHFD2 LIPN LBP BPI TREM2 SERPINB4 FAP POMGNT2 MRC2 LRP10 RSPO3 F10 CA3 TPST1 KLB GSTP1 CD209 SMAP1 SEMA3E CCL11 LPO SEMA3G FBLN1 AIF1L TMEM132A ASPH PARVA MANBA SPHK1 PDE4A HEXB MATN3 ATXN3 SHMT1 ACY1 PDXK SAR1A AOC2 PLA2G12B TNXB IFNGR1 ENPP2 RNASET2 LRPAP1 SMPDL3A NMRAL1 SERPINF2 NUDT12 FRZB MANSC4 PLA2G2A AGRP CDH17 LILRA5 APOF PPIC DPP7 MMAB COL6A3 S100A16 CHST15 LILRA2 GUSB DAPK2 NPL LEPR CDH5 IFNLR1 PGP BTD ANGPTL3 APOE GCA SULT2A1 CPXM1 NPPB CDON WFDC1 IVD CTSH ZFAND1 SERPINH1 MPO PLAUR SRA1 IDH1 DSC2 HDHD2 UBASH3B PRDX1 FAIM PLEK CD14 CRISP2 CPN2 MSR1 UNC5C HS6ST1 SECTM1 DKK1 PLAU NTM PSG3 SFRP1 PDGFRB LAP3 SERPING1 GUCA2B SEMA4C GSN NPNT NCAM2 SELL IL6ST PLAT COLEC11 PRTN3 HEBP1 AOC1 HPGDS PRSS2 HSPG2 DCTD LGMN FCRLB PLA2G7 AMIGO2 IL5RA PSAPL1 UROS TNFSF12 DPEP1 PGLS ITIH3 PF4 AMY1A BPIFB1 SRGN CD5L PLG PLXND1 IGLON5 TAPBPL HGD ICAM5 LRIG3 CTSD PSAT1 PMVK SPATA20 PDE5A PGM2 CCL16 GGH CRP IGFBP1 FLT4 SAA2 HAVCR1 HSD17B14 EPHB4 NMB CXCL1 TAPBP CTSZ CFD CHMP2B KLK8 PROC CLPS

Column: 12672_2024_1331_MOESM1_ESM.xlsx-Table_S9-Supplementary_Table_9_Colocalization_analysis_result; 12672_2024_1331_MOESM1_ESM.xlsx-Table_S12-Unnamed_1
Genes (13): TPST1 EFNA3 NFASC LAYN ZG16B CCL27 SERPINA5 DLL4 RBP7 NAPG HDGF PEX14 LIMA1
